Paper: PMC9700373
Source: Rummagene, which extracts columns of genes from supplementary tables. Genes are given as human symbols even where the study used another organism, and not in the table's order.

Column: omi.2022.0108.pdf-0-ACE2
Genes (7): CCL5 CD14 CD209 IFITM1 MBL2 TMPRSS2 VDR
